Gene lists read by software from the paper's tables and supplementary files (Rummagene). Names were converted to human gene symbols, whatever the organism studied; row order is not kept.

Genes (15): MAPT, CR1, ABCA7, C9orf72, LILRB2, TREM2, BIN1, CD33, PLCG2, GRN, SORL1, SNCA, MEF2C, TMEM106B, SOD1
Column: brainsci-15-01241.nxml-Table_1-GeneSymbols

Paper: PMC12651759
